Paper: PMC8693497
Source: Rummagene, which extracts columns of genes from supplementary tables. Genes are given as human symbols even where the study used another organism, and not in the table's order.

Column: 12931_2021_1900_MOESM2_ESM.docx-0-Cytokine_population
Caption: We found that sex had a statistically significant effect on the evolution of IL-**2**  Additional file 2: P values for testing differences between coefficients of fB (time) × sex
Genes (10): IL9 IL7 IL1RN IL2 CXCL10 IL1B CCL2 IL4 CCL5 IL17A
